Gene lists read by software from the paper's tables and supplementary files (Rummagene). Names were converted to human gene symbols, whatever the organism studied; row order is not kept.

Genes (18): ANLN, BCL6, BTG2, CCNG1, CEBPB, EEF1A1, EGR1, FOS, GADD45A, HOXA5, IER3, IGFBP3, KLF4, MMP2, PLK2, RB1, SCD, SERPINE1
Column: 1471-2164-9-88.nxml--TF
Caption: genes commonly predicted by at least two of the five algorithms [8,9,26-28] (see Table **1**)  p53-miRs (microRNAs which have a conserved p53 binding site in their flanking 10 kb genomic sequence) which putatively target known transcription factors that are either upstream or downstream to p53 network (based on p53 knowledge base [36]) (A: activator; R: Repressor; U: uncharacterized). Only those targets are shown that are predicted as miRNA targets by 2 or more than two algorithms. miRNAs that are in bold represent miRNAs induced more than 1.5 fold (p < 0.05) after p53 activation [11]. The last column indicates whether a miRNA has been reported in literature as differentially expressed in cancer or cancer cell linesEGR1HOXA5FOSBCL6KLF4CEBPBBTG2CCNG1EEF1A1GADD45AIGFBP3MMP2PLK2SERPINE1RB1ANLNIER3SCD

Paper: PMC2289817
